Gene lists read by software from the paper's tables and supplementary files (Rummagene). Names were converted to human gene symbols, whatever the organism studied; row order is not kept.

Genes (11): ACMSD, BST1, FGF20, GBA1, GPNMB, ITGA8, LRRK2, RAB29, RIT2, SNCA, STX1B
Column: CG-15-2.nxml--Gene_s_of_Interest
Caption: **1**  PD Loci Identified in GWAS and Meta-analysesGBASYT11, RABRAB7L1ACMSDSTK39, B3GALT1, CERS6MCCC1, LAMP3BST1DGKQ, GAKSNCADo et al. [17]IPDGC2 [33]HLA class II regionGPNMBFGF20ITGA8LRRK2CCDC62, HIP1RSTX1BSREBF1, RAI1MAPT, STHRIT2

Paper: PMC3958956
